Paper: PMC12039146
Gene lists read by software from the paper's tables and supplementary files (Rummagene). Names were converted to human gene symbols, whatever the organism studied; row order is not kept.

Column: 12864_2025_11607_MOESM1_ESM.xls-Primer_information-Table_S1_A_list_of_primer_information_used_in_PCR_analysis
Genes (11): TPM3, SPECC1, DGAT2, EYA1, DNAJA4, CSRNP1, PPDPFL, NME4, ADRB2, TNNI1, MYOZ2

Column: 12864_2025_11607_MOESM6_ESM.xls-Table_S10-Table_S10_The_correlation_network_of_functional_genes
Genes (35): HOXC8, STRIT1, SHOX2, MYH8, HOXC9, EYA1, TNNI1, NPR3, PRKAG3, PDGFC, SIX2, MYL2, NR4A3, SOX11, TFAP2A, HOXC5, TMEM119, HOXA7, HOXB6, TBX1, TNNC1, TPM3, FGF6, MYBPH, OTOR, PLN, HOXD9, MYL3, OSR2, HOXC6, PDE4B, HOXD8, LBX1, MYOZ2, TBX18

Column: 12864_2025_11607_MOESM6_ESM.xls-Table_S10-Unnamed_1
Genes (37): OSR2, HOXC9, BARX2, KLHL40, ADRB2, CSRNP1, HOXD8, FGF6, HOXC4, CXCL14, FHL2, MYBPH, DDIT3, MYOZ2, SHOX2, HOXC8, NPR3, HOXD9, HOXB6, MYH8, PDGFC, LBX1, NR4A3, TNNC1, MYL2, HOXC11, MYL3, HOXC5, HOXC6, HOXD3, PRKAG3, ABCC8, TNNI1, PLN, HOXA7, IRX5, EYA1

Column: 12864_2025_11607_MOESM11_ESM.xls-HubGenes_of_each_module-Unnamed_1
Genes (21): ADGB, MARVELD3, ACCSL, ACTL6B, GABARAPL1, B3GNT4, CNNM1, MYL2, ACSBG2, ADAM18, COL3A1, BNIP5, CDX1, PGM1, TLR9, AGR3, AARD, PNRC2, ANO4, APOBEC1, AWAT2

Column: 12864_2025_11607_MOESM12_ESM.xls-Table_S15-Table_S15_A_correlation_analysis_on_genes_and_metabolites_related_to_lipid_metabolism
Genes (48): CRHR2, ADRB2, ELOVL6, PLCXD2, FGF6, TLE4, ATP2B2, HSPA1A, ADIPOQ, DKK2, RSPO3, PANK1, FSIP1, PPP1R3C, TMEM86B, PDGFC, PCK1, THBS1, GPAM, TNNI3, ADCY6, PTGFR, XAF1, DDIT3, PLIN2, ACHE, ACSM3, DRD1, BDNF, BDH1, SLC2A4, PDE4B, SOCS3, PPP1R1B, FNIP2, LPAR3, HK2, PLCXD3, SCD, PLIN1, NR4A1, PRKAG3, PLN, IFI44L, DGAT2, PLIN5, LDHB, FASN
